Paper: PMC4237094
Gene lists read by software from the paper's tables and supplementary files (Rummagene). Names were converted to human gene symbols, whatever the organism studied; row order is not kept.

Column: mmr-11-01-0075.nxml--Gene
Caption: oncocytoma samples. Among those DEGs, 126 genes were upregulated and 89 genes were downregulated (**Table I**)  The top 10 of up- and downregulated DEGsESRP1MAL2AP1M2PRSS8CLDN7SPINT1TMC4BSPRYKRT7CDS1NBL1KANK2DOCK1DIP2CRANGRFMAPRE3IGFBP1EXOSC1ITGB3LPAR1
Genes (20): AP1M2, BSPRY, CDS1, CLDN7, DIP2C, DOCK1, ESRP1, EXOSC1, IGFBP1, ITGB3, KANK2, KRT7, LPAR1, MAL2, MAPRE3, NBL1, PRSS8, RANGRF, SPINT1, TMC4
